Gene lists read by software from the paper's tables and supplementary files (Rummagene). Names were converted to human gene symbols, whatever the organism studied; row order is not kept.

Genes (76): ADAM17, ALOX5AP, APOBEC3A, APOBEC3B, CAMP, CCHCR1, CCL20, CCL26, CCL27, CCR6, CDKAL1, CDSN, CKB, CKMT1B, CRH, CSMD1, CSTA, CTLA4, CX3CR1, FABP5, GJB2, HLA-C, IFIH1, IFNLR1, IL10, IL12B, IL13, IL21, IL22, IL23A, IL23R, IL4, IRF2, ITGAL, ITGB1, ITGB2, JUNB, LCE3C, LCE3D, LTA, LYNX1, NFKBIA, NHERF1, NTS, PGLYRP3, PI3, PLAAT4, PTHLH, PTPN22, PTTG1, RARRES1, REL, S100A7, S100A8, S100A9, SDR16C5, SELPLG, SERPINB8, SGPP2, SIGLEC5, SLC12A8, SLC6A8, SOCS3, STAT3, TGFB1, TMC6, TMC8, TNF, TNFAIP3, TNFRSF8, TNFSF11, TNFSF8, TNIP1, TNXB, TYK2, VDR
Column: pgen.1002454.s005.xls-Sheet1-Table_S3_Genes_known_to_be_associated_with_psoriasis
Caption: (shown in bold) are overrepresented in this list (Fisher's exact test, P = 3.3×10−5, **Table S3**)  Genes known to be associated with psoriasis. This table consists of genes identified in GWAS and listed in the OMIM (Online Mendelian Inheritance in Man) database as associated with psoriasis. Only genes which are included on the DNA methylation and gene expression BeadChips are listed. We used this list when performing the Fisher's exact test to search for overrepresentation of genes known to be associated with psoriasis among the top 50 genes ranked according to the significance of the correlated differences in DNA methylation and gene expression between unaffected and affected co-twins.(XLS)  Click here for additional data file

Genes (1662): ABCA1, ABCC1, ABCF1, ABHD14A, ABHD17C, ABI3, ACAA1, ACAD11, ACBD7, ACD, ACOT1, ACOT2, ACOT4, ACP6, ACSS2, ACTN4, ACTR6, ACVR1, ACVR1B, ADA2, ADAM15, ADAP1, ADCY9, ADGRG5, ADIPOR1, ADM2, ADO, ADPRH, ADRA1D, ADRB2, AFAP1L2, AFDN, AFM, AGAP1, AGL, AGO3, AGPAT3, AGPAT4, AGTR1, AHCYL2, AHI1, AHR, AIG1, AIM2, AIRE, AKAP17A, AKAP7, AKR1D1, AKT2, ALDH4A1, ALDOC, ALG2, ALPK1, ALPP, AMOT, AMY1B, ANAPC10, ANG, ANKMY2, ANKRD13C, ANKRD29, ANKRD30B, ANKRD31, ANKRD33, ANKRD35, ANKRD44, ANKRD55, ANKRD9, ANO3, ANXA1, ANXA4, ANXA6, AOAH, APOBEC3B, APOBEC3F, APOBEC3G, APOBEC3H, APOBR, APOD, APOM, ARCN1, ARF6, ARHGAP23, ARHGAP9, ARHGEF10, ARID5A, ARID5B, ARMC5, ARPC1A, ARRB1, ASB13, ASB3, ASCL1, ASIC1, ASPHD2, ASS1, ASXL2, ATF7, ATG10, ATG14, ATG3, ATM, ATP1B1, ATP6AP2, ATP6V0A1, ATP6V0A4, ATP6V0E2, ATP6V1A, ATP6V1E2, ATP8A1, ATP8B4, ATPAF1, ATRIP, ATXN1, ATXN1L, AUH, B3GALNT1, B3GNT2, BABAM2, BACH2, BAG3, BAG6, BAIAP2L1, BANK1, BAP1, BARX1, BASP1, BCAT2, BCL2L12, BCL2L15, BCL3, BCR, BEND4, BEST4, BHLHE40, BIRC2, BIRC3, BIVM, BLZF1, BMAL1, BMI1, BMP1, BMP2K, BMP8B, BMPR2, BOK, BRAF, BRD3, BRF1, BRPF1, BTBD3, BTF3, BTF3L4, C1GALT1, C2CD4C, CA6, CABLES1, CACNA1H, CACNA1I, CACNA2D2, CACNG3, CALCB, CALML4, CAMK1, CAMK4, CAMSAP1, CAMTA1, CAPG, CAPSL, CARD11, CARMIL2, CASC3, CASK, CASP1, CASP14, CASP3, CASP6, CASP7, CASP9, CATSPER1, CATSPER2, CAVIN4, CBLB, CBR1, CBR3, CBX2, CBX3, CBX5, CBX8, CCBE1, CCDC102A, CCDC107, CCDC126, CCDC136, CCDC146, CCDC32, CCDC71, CCDC81, CCDC89, CCDC90B, CCDC91, CCL1, CCL13, CCL17, CCL22, CCL4L2, CCL5, CCNA1, CCND2, CCND3, CCNE1, CCNF, CCNYL1, CCR1, CCR2, CCR4, CCR6, CCR8, CD151, CD200, CD24, CD244, CD248, CD28, CD33, CD4, CD44, CD48, CD52, CD55, CD59, CD63, CD70, CD72, CD74, CD79A, CD80, CD81, CD82, CD83, CD84, CD8A, CD8B, CD9, CD93, CD96, CDC40, CDC42EP2, CDC42EP5, CDH23, CDK18, CDKL1, CDKN2A, CDKN2AIP, CDR2, CEBPB, CEBPG, CELA1, CEMIP2, CENPI, CENPL, CEP135, CEP41, CEP55, CEP63, CERCAM, CFAP100, CFAP74, CFDP1, CHAMP1, CHCHD6, CHD9, CHEK2, CHERP, CHMP7, CHN1, CIB1, CIBAR1, CLC, CLCN7, CLDN1, CLDN14, CLDND2, CLEC3B, CLIC5, CLIP1, CLK1, CLK2, CLK4, CLNK, CLOCK, CLYBL, CMAS, CMKLR2, CMTM7, CMTM8, CNR1, COCH, COIL, COL6A1, COL6A2, COMMD6, COMMD8, COP1, COPS3, CORO1B, CORO1C, COX10, COX8C, CPNE2, CPSF6, CPTP, CPVL, CPXM1, CRACR2B, CRCP, CREB1, CRHR1, CRIM1, CRIP1, CRTAM, CRTAP, CS, CSF2RA, CSNK1A1, CSNK1E, CSNK1G3, CSNK2A1, CSPG5, CSTF2, CSTF2T, CTBP1, CTDP1, CTNNBL1, CTPS2, CTSC, CTSD, CTSW, CTTN, CUX2, CX3CR1, CXCL16, CXCL8, CXCR3, CXXC5, CYB5R2, CYBRD1, CYP1B1, CYP4F22, CYSLTR1, CYTH2, CYTIP, DACT1, DAPK1, DBN1, DBNDD2, DCDC1, DCLRE1A, DCP1A, DCUN1D1, DDX42, DDX60, DEAF1, DENND5B, DESI1, DHCR7, DHPS, DHRS3, DHRS7, DHRS9, DHTKD1, DHX32, DIP2B, DLG3, DLK2, DMC1, DMTN, DNAH5, DNAH6, DNAJA2, DNAJB1, DNAJC21, DOCK8, DOCK9, DOK4, DOP1B, DPEP3, DPP9, DPY19L2, DPYSL2, DRC4, DSTN, DTNA, DTNBP1, DTWD2, DUSP10, DUSP12, DUSP2, DUSP22, DUSP23, DUSP4, DYNC2H1, DYNLL2, DYNLT2B, DYSF, DZIP1L, E2F8, EAF2, ECI1, EDARADD, EDC4, EEF1B2, EEPD1, EFHB, EFNB1, EGFL6, EGFLAM, EGR2, EHD4, EHHADH, EI24, EID2B, EIF3D, EIF4EBP1, EIF4H, ELK1, ELK3, ELMOD2, ELOC, ELP4, EMD, ENC1, ENO1, ENO3, ENPP2, ENPP6, ENTPD1, EOMES, EPAS1, EPB41L3, EPHA1, EPHB1, EPN2, EPOR, ERCC2, ERLIN2, ETHE1, ETV5, ETV6, EVA1B, EXTL2, EZR, F2RL1, F5, FAAH2, FAM110C, FAM120B, FAM149A, FAM171A1, FAM184A, FAM234B, FAM81A, FAM89A, FAM90A1, FAN1, FASLG, FASTKD5, FBLN5, FBLN7, FBXO34, FCAR, FCER1G, FCGBP, FCHO1, FCRLB, FDFT1, FDX1, FERMT2, FES, FGFBP2, FGL2, FHIP2A, FHIT, FHL1, FHL2, FIGNL1, FILIP1L, FKBP14, FKBP1B, FKBP5, FKTN, FLNA, FLNB, FLOT1, FMC1, FNDC1, FNTA, FOCAD, FOXI2, FSD1, FSTL3, FTH1, FUBP1, FURIN, FUT4, FUT5, FUT6, FUT8, FXYD2, FYTTD1, G6PD, GABARAPL1, GAD1, GAGE6, GALK1, GALM, GALNT10, GALNT11, GALNT18, GALNT6, GAMT, GAS2L1, GAS2L3, GATAD1, GBP3, GCA, GCH1, GCLM, GCNT1, GCSAM, GDF10, GDPD1, GEMIN8, GFUS, GGT7, GIMAP4, GIMAP5, GIMAP7, GIMAP8, GJA10, GK, GLIPR1, GLS, GLTP, GLUD1, GMDS, GNA11, GNA12, GNA15, GNE, GNG10, GNGT2, GNL1, GNLY, GNPDA1, GNPTAB, GOLGA5, GOLGA6B, GOLGA8A, GOLGA8B, GOLIM4, GOT1, GPATCH2, GPC2, GPC6, GPKOW, GPR137B, GPR160, GPR174, GPR3, GPR34, GPR55, GPR68, GPRIN1, GPRIN3, GRAMD2B, GRAMD4, GRAP2, GREM2, GRK5, GRK6, GSDMD, GSE1, GSTA4, GSTO2, GTF2A1, GTF2IRD1, GUCY1A1, GYPC, GZMA, GZMB, GZMH, H1-0, H1-5, H2AC12, H2BC14, H3C11, H3C3, H3C8, H4C2, H4C9, HABP4, HACD1, HACD4, HASPIN, HAVCR2, HBB, HBE1, HBEGF, HCST, HDAC1, HDC, HDGFL3, HDHD3, HDHD5, HECW2, HEG1, HERPUD2, HES1, HEYL, HIF1AN, HLX, HMGCR, HMGCS1, HNF1B, HNRNPA0, HNRNPU, HOPX, HOXB7, HOXC4, HOXD3, HPCAL1, HPRT1, HPS5, HSD17B4, HSD17B7, HSF5, HSH2D, HSPA1A, HSPA1B, HVCN1, HYPK, ICA1L, ICOSLG, ID2, IDH3A, IER5, IFNGR2, IFNL1, IGF1, IGF2BP2, IGFBP6, IKBIP, IKZF4, IL10, IL10RA, IL12A, IL12RB1, IL16, IL17RD, IL1R2, IL1RAP, IL21, IL24, IL27RA, IL37, IL6R, IL6ST, IL7R, IL9R, IMMP2L, IMPA2, INPP4B, INPP5A, INSIG1, INSL3, INTS10, INTS3, INTS6, INTS8, INVS, IRAK2, IRAK3, IRF1, IRF2BP2, IRF3, IRF8, IRS1, ISCA2, ITGA1, ITGA2, ITGAD, ITGAE, ITGAV, ITGB5, ITGB7, ITIH5, ITM2B, ITM2C, ITPK1, ITPRIPL1, IVNS1ABP, JAG1, JAK2, JAK3, JAML, JUNB, JUND, JUP, KAT8, KBTBD11, KCNA3, KCNG3, KCNH3, KCNK1, KCNQ1, KCNQ5, KCTD2, KCTD3, KCTD6, KDM1A, KDSR, KIAA0040, KIAA0408, KIAA0586, KIDINS220, KIF1A, KIF1B, KIF21A, KIRREL2, KISS1R, KIT, KIZ, KLF3, KLF4, KLHDC8B, KLHL12, KLHL42, KLHL5, KLHL6, KLRC1, KLRC2, KLRC3, KLRD1, KLRG1, KRCC1, KREMEN1, KRT7, KRT86, KRTAP20-2, L2HGDH, LAG3, LAIR2, LAMA2, LAMC1, LAX1, LAYN, LCP2, LEP, LEPR, LFNG, LGALS14, LGALS9B, LGMN, LILRB1, LILRB3, LIMK2, LIMS1, LIMS2, LIPC, LIPE, LIPG, LIX1L, LMAN1, LMCD1, LMNB1, LMO4, LMOD3, LPAR5, LPIN1, LPIN2, LPXN, LRFN3, LRG1, LRP11, LRRC1, LRRC3, LRRC31, LRRN3, LSP1, LST1, LTA4H, LTBP4, LTN1, LUC7L2, LUZP1, LY6H, LY96, LYL1, LYN, LYPD5, LYRM4, LYST, MACROD1, MAF, MAFF, MAGI3, MAGT1, MAMLD1, MAN1A1, MANSC1, MAP3K6, MAP4K5, MAP7, MAPDA, MAPK11, MAPK14, MAPRE3, MAST4, MB, MBD4, MBNL2, MBTD1, MBTPS1, MC1R, MCFD2, MCM8, MCOLN2, MCOLN3, MCPH1, MCUB, MDH2, MDK, MED13, MED16, MED25, MED28, MED30, MED7, MED8, MEIG1, METTL13, METTL9, MGAT1, MGST2, MGST3, MICU1, MID2, MIEF1, MIER2, MIF, MIGA1, MIIP, MINDY1, MITD1, MLLT11, MMP9, MOB3B, MOSPD2, MPP1, MPST, MPZL1, MPZL2, MPZL3, MRPS18C, MRTFA, MS4A2, MSL3, MSMO1, MSRB1, MSRB2, MT1E, MTDH, MTHFS, MTMR1, MTMR11, MTMR12, MTMR9, MTO1, MTRF1L, MTSS1, MVD, MVK, MYB, MYCBP, MYH4, MYO1E, MYO7A, NACA2, NAGA, NAGLU, NANOS3, NANS, NAPB, NAPG, NAPSA, NARF, NBL1, NCALD, NCF4, NCK1, NCKAP1, NCOA2, NCOA7, NCR3, NCS1, NDRG1, NDRG2, NDST2, NDUFB4, NDUFB8, NECTIN3, NEDD9, NEIL2, NEIL3, NEK3, NEK8, NELFE, NELL2, NET1, NEXN, NFATC3, NFE2L3, NFIL3, NFS1, NFU1, NGRN, NHERF2, NHLRC3, NHS, NIBAN1, NIBAN2, NINJ1, NIPAL4, NIT1, NKG7, NLRP3, NLRP8, NMB, NME4, NMT2, NOAZFP, NOL3, NOS3, NPEPPS, NPHP4, NPSR1, NR1H2, NRIP3, NSFL1C, NSMCE1, NSMF, NT5C, NTRK1, NTRK2, NUAK2, NUBP1, NUBPL, NUDT22, NUP50, NUP62, NUP98, OAF, OCRL, ODF2, OLAH, OLIG3, OMA1, OPA1, OPA3, OPLAH, OPTC, ORC2, ORC6, OSBP2, OSBPL10, OSBPL1A, OSBPL3, OSBPL8, OSTC, OTULIN, OTULINL, P2RX5, PACSIN2, PAFAH1B3, PAG1, PAK4, PALLD, PALM2AKAP2, PALS1, PANK3, PANX2, PARD6A, PARD6G, PARL, PARP15, PARP8, PBLD, PBX3, PCBP3, PCCA, PCDHB9, PCED1A, PCGF6, PCLAF, PCMT1, PCNX1, PDCD4, PDCL, PDE4B, PDE4C, PDE6D, PDE7A, PDE9A, PDLIM1, PDSS2, PDZD4, PECAM1, PEDS1, PELI2, PEX11A, PEX14, PEX19, PEX2, PEX7, PGAP1, PGBD1, PGGHG, PGM3, PGS1, PHACTR2, PHF10, PHF7, PHLDA1, PHTF1, PHYH, PI4K2B, PIAS2, PIBF1, PIGN, PIGX, PIH1D1, PIK3CB, PIK3CD, PIK3CG, PIK3R2, PIM2, PIM3, PIMREG, PIN4, PIP4K2B, PIP4P2, PIP5K1C, PLA1A, PLA2G2D, PLAAT3, PLAT, PLCL1, PLD2, PLEK, PLEK2, PLEKHB2, PLEKHM2, PLEKHN1, PLEKHO1, PLIN5, PLPBP, PLPP1, PLPP5, PLPPR2, PLS3, PLXNA3, PMF1, PNKP, PNMA1, PNMA2, PNOC, PNPLA6, PNPT1, POFUT1, POGLUT2, POLB, POLD3, POLR1H, POLR2D, POR, PORCN, POU4F1, PPID, PPM1M, PPP1CC, PPP1R12B, PPP1R2, PPP1R3D, PPP2R5D, PPP3CA, PPP3CB, PPP3R1, PPP4R4, PQBP1, PRAF2, PRAMEF8, PRCP, PRDX2, PRDX6, PREX1, PRF1, PRG2, PRKAG2, PRKCB, PRKCE, PRKCH, PRKCI, PRKDC, PRP4K, PRPS1, PRPS2, PRR13, PRR5, PRR7, PRRG4, PRTFDC1, PRUNE2, PSD4, PSEN2, PSENEN, PSMB10, PSMB3, PSMB6, PSMB8, PSME4, PTCH1, PTEN, PTGER2, PTGIS, PTGR2, PTGS1, PTGS2, PTK2, PTMS, PTPN2, PTPN22, PTPN6, PTPN9, PTPRK, PTPRM, PTPRO, PVRIG, PWWP2B, PXK, PYCR2, PYHIN1, QSOX2, QTGAL, RAB11FIP4, RAB11FIP5, RAB18, RAB24, RAB35, RAB38, RAB5C, RABGAP1, RABGAP1L, RAD51C, RALBP1, RANBP3, RAP1GDS1, RAPH1, RASGRF2, RASSF1, RASSF6, RAX2, RBKS, RBM17, RBM33, RBM42, RBPJ, RBSN, RCAN2, RCBTB2, RCN3, RDH10, REG4, REL, RELA, RELB, RERE, REXO2, RFESD, RFXAP, RGL4, RGMA, RGPD2, RGS12, RHBDF2, RHOG, RIMKLB, RIMS3, RIN3, RIOX2, RIPOR1, RMND5B, RNASE4, RNASE6, RNASEL, RNASET2, RNF126, RNF128, RNF130, RNF167, RNF181, RNF213, RNF217, ROCK2, ROGDI, RPL18A, RPL39L, RPL4, RPP30, RPRD1A, RPRD2, RPS14, RPS15, RPS2, RPS25, RPS3, RPS5, RPS6KA2, RPS6KA3, RRAGA, RRAS2, RRM1, RSRC2, RTKN2, RTL3, RUFY4, RUNX2, RUVBL2, RWDD2A, RYBP, S100A11, S100A4, S100Z, SAMD1, SAMSN1, SAP130, SATB1, SBF1, SBK1, SBNO2, SCAMP3, SCAMP4, SCCPDH, SCD5, SCML2, SCML4, SCP2, SCRN1, SCYL3, SDK2, SEC22A, SEC61A2, SEC61B, SELENON, SEMA3A, SEMA4A, SEMA4B, SEMA4D, SEPSECS, SERPINA1, SERPINB9, SERPINE1, SERPINI1, SERTAD2, SESTD1, SETBP1, SETD3, SEZ6L2, SFMBT2, SFN, SFT2D1, SFXN5, SGIP1, SH2D1A, SH3BGRL3, SH3TC1, SHC4, SHCBP1, SHH, SHMT1, SHROOM1, SIPA1, SIPA1L2, SIRPG, SKP2, SLAMF1, SLAMF7, SLC14A1, SLC15A4, SLC16A10, SLC16A11, SLC16A9, SLC22A17, SLC25A1, SLC25A17, SLC25A28, SLC25A37, SLC25A38, SLC25A4, SLC25A45, SLC25A53, SLC26A6, SLC27A3, SLC27A5, SLC28A3, SLC2A1, SLC2A6, SLC2A8, SLC30A1, SLC35E1, SLC35E4, SLC36A4, SLC37A3, SLC38A9, SLC39A4, SLC40A1, SLC43A2, SLC44A1, SLC44A4, SLC45A4, SLC49A4, SLC4A5, SLC5A8, SLC66A2, SLC6A9, SLC75A1, SLC7A11, SLC7A4, SLC7A6OS, SLC7A7, SLC8B1, SLC9A5, SLCO4C1, SMAD3, SMAD5, SMAD7, SMAP2, SMARCA2, SMARCD3, SMG5, SMG7, SMTNL1, SNN, SNRPB, SNTG2, SNUPN, SNX11, SNX14, SNX2, SNX25, SNX29, SNX30, SNX5, SOAT2, SOCS3, SORT1, SOWAHC, SP5, SPATA3, SPECC1, SPEN, SPG21, SPIB, SPIN1, SPIN4, SPIRE2, SPN, SPRY1, SPRY2, SPRY4, SPSB1, SPTLC1, SRC, SRD5A1, SRGN, SRRM2, SS18L2, SSTR2, SSU72, ST3GAL5, ST6GALNAC4, ST6GALNAC6, ST7, ST8SIA4, STAG2, STAG3, STAR, STARD5, STAT1, STING1, STK11, STK17B, STK24, STK3, STK35, STK36, STT3B, STX12, STX3, STX7, STYK1, SUMF1, SUMF2, SUOX, SUPT3H, SURF4, SUSD1, SUSD3, SYTL2, TACO1, TADA1, TAGAP, TAGLN3, TANC1, TAP1, TARP, TATDN3, TBC1D14, TBC1D19, TBC1D2, TBC1D22B, TBCE, TBK1, TBP, TBXAS1, TCAF1, TCAF2, TCEA3, TCF3, TCTA, TCTN1, TDP1, TEAD4, TECR, TEF, TENT4B, TENT5A, TERF1, TERF2, TERT, TESC, TESMIN, TEX11, TEX14, TFPI, TGFBR3, TGM5, TGS1, THOC7, TIAM1, TICAM1, TIGD3, TIGIT, TIMP2, TJP2, TK1, TKT, TLE2, TLE3, TLE6, TLR5, TLR6, TM2D3, TMBIM1, TMEM107, TMEM135, TMEM14A, TMEM154, TMEM158, TMEM168, TMEM169, TMEM170A, TMEM183A, TMEM185A, TMEM198, TMEM205, TMEM213, TMEM63A, TMEM64, TMEM89, TMEM9, TMIGD2, TMOD1, TMT1A, TNFRSF18, TNFRSF19, TNFRSF4, TNFRSF9, TNFSF10, TNFSF12, TNFSF14, TNFSF4, TNFSF9, TNIP3, TNK2, TOP1MT, TOX, TP53I3, TPD52, TPD52L2, TPK1, TPM2, TPR, TPST2, TRAF1, TRAF3, TRAF3IP2, TRAF3IP3, TRAF6, TRAF7, TRAPPC2L, TRAT1, TRERF1, TRIB3, TRIM14, TRIM16, TRIM32, TRIM47, TRMT112, TRPV2, TSEN34, TSEN54, TSHZ2, TSHZ3, TSPAN32, TSPAN4, TSPAN7, TSPAN9, TSPYL2, TSPYL5, TST, TTC19, TTC38, TTC39B, TTYH3, TUFT1, TUSC3, TXLNA, TXNDC11, TXNDC12, TXNDC17, UBAC1, UBASH3A, UBASH3B, UBE2D3, UBE2G1, UBE2V2, UBE2W, UBL4A, UBQLN1, UBXN2A, UCHL1, UCKL1, UGCG, UGDH, ULBP1, UNC119, URGCP, USP11, USP14, USP30, USP49, USP54, VAMP1, VASH1, VAV1, VCAM1, VCY, VDAC2, VDAC3, VIM, VNN2, VPS13D, VPS26B, VPS37B, VPS37C, VPS4A, VWA5A, WASF3, WBP2, WDFY2, WDR59, WFS1, WHRN, WWC3, XCL1, XCL2, XKRX, XPNPEP3, XRCC6, YIF1B, YIPF1, YIPF4, ZAP70, ZBTB17, ZBTB21, ZBTB7B, ZBTB9, ZC3H3, ZC3H4, ZCCHC14, ZCCHC24, ZCCHC9, ZDHHC11, ZDHHC13, ZDHHC14, ZDHHC9, ZFP36L1, ZFP69B, ZFPL1, ZIC2, ZKSCAN2, ZMIZ1, ZMYM1, ZNF101, ZNF106, ZNF138, ZNF14, ZNF174, ZNF223, ZNF239, ZNF273, ZNF275, ZNF280B, ZNF281, ZNF341, ZNF394, ZNF430, ZNF438, ZNF483, ZNF486, ZNF512B, ZNF541, ZNF549, ZNF574, ZNF589, ZNF609, ZNF621, ZNF649, ZNF683, ZNF69, ZNF704, ZNF706, ZNF763, ZNF772, ZNF778, ZNF789, ZNF827, ZSCAN31, ZSCAN9, ZSWIM1, ZYG11B
Column: pgen.1002454.s004.xlsx-Sheet1-Table_S2_Genes_showing_cell-type_specific_gene_expression
Caption: Table S1 and gene expression (2,126 of the 37,846 transcripts, 5,6%, n = 13, **Table S2**)  Genes showing cell-type specific gene expression. This table consists of the genes on the HumanHT-12 v3 Expression BeadChip and corresponding adjusted P-value from comparisons of CD4+ versus CD8+ cells in 13 unaffected individuals.(XLSX)  Click here for additional data file

Paper: PMC3262011
